Paper: PMC10806268 (part 13 of 167)
Source: Rummagene, which extracts columns of genes from supplementary tables. Genes are given as human symbols even where the study used another organism, and not in the table's order.

Column: mmc5.xlsx-h_all_v2022_1_Hs_symbols-Unnamed_75
Genes (2222): ABAT, ABCA1, ABCA10, ABCB1, ABCB10, ABCB11, ABCC3, ABCC8, ABCD3, ABCG1, ABCG4, ABCG5, ABHD17A, ABI3, ABL1, ABLIM3, ABO, ABRA, ACACA, ACD, ACER1, ACLY, ACOX1, ACP2, ACSBG1, ACSL3, ACSM5, ACSS2, ACTA2, ACTB, ACTL6B, ACTN1, ACTN3, ACVR2B, ACY3, ADAM22, ADAMTS1, ADAMTS16, ADCY1, ADCY3, ADCY4, ADCY7, ADCY9, ADCYAP1, ADD1, ADD2, ADGRE2, ADGRF4, ADIPOQ, ADIPOR1, ADNP, ADORA1, ADORA2A, ADORA3, ADRA1A, ADRA2A, ADRA2B, ADRB2, ADSL, AEBP1, AEN, AFP, AGBL1, AGBL3, AGER, AGL, AGO2, AGRN, AGRP, AGT, AHCTF1, AICDA, AIF1, AK9, AKAP13, AKAP9, AKR1B10, AKR1C2, AKT1, AKT3, ALAD, ALDH18A1, ALOX15, ALOX5, ALS2CL, AMBP, AMBRA1, AMOT, AMTN, ANAPC5, ANK2, ANKIB1, ANKLE1, ANKRD13D, ANKRD17, ANKRD54, ANKS6, ANO1, ANO3, ANO5, ANO6, ANO7, ANP32B, ANTKMT, ANXA2, AP2A1, AP2M1, AP3B2, AP4E1, APC, APEX2, APOA4, APOA5, APOB, APOBEC2, APOBEC3D, APOC3, APOC4, APOD, APP, APPL1, AQP4, AQP5, ARC, AREG, ARFGAP1, ARFGEF1, ARFGEF2, ARFIP1, ARG1, ARG2, ARHGAP35, ARHGAP40, ARHGAP42, ARHGAP6, ARHGDIB, ARHGEF12, ARHGEF40, ARHGEF7, ARHGEF9, ARID1A, ARID2, ARID5A, ARL2BP, ARL5B, ARL6IP5, ARNT2, ARR3, ARRB1, ASB2, ASB9, ASMT, ASS1, ASXL1, ATAD3C, ATAD5, ATF3, ATF4, ATG12, ATG13, ATL1, ATM, ATP11A, ATP11C, ATP1B3, ATP5IF1, ATP5MF, ATP5PB, ATP6AP1, ATP6V1A, ATP6V1C2, ATP6V1G2, ATPSCKMT, ATR, ATRX, AURKA, AVPR1B, AXIN2, AXL, AZGP1, B2M, B3GNT7, BABAM1, BAD, BAG4, BAG6, BAK1, BARD1, BASP1, BATF, BAX, BAZ2A, BBS1, BBS9, BCAR1, BCAT1, BCL10, BCL11B, BCL2, BCL6, BDKRB1, BID, BIN1, BIRC2, BIRC5, BLK, BLM, BLOC1S1, BLOC1S3, BLOC1S6, BMP10, BMP2, BMP2K, BMP7, BMP8A, BMPR1A, BOD1L1, BOLA2, BRD2, BRD4, BRMS1, BRSK1, BST2, BTG2, BTRC, BUB1B, C10orf90, C11orf65, C12orf57, C1QBP, C1R, C3, C8G, C9orf72, CACNA1C, CACNA1E, CACNA1H, CACNA1I, CACNA2D3, CACNB4, CACNG4, CACTIN, CACUL1, CACYBP, CADM1, CADM4, CALHM1, CALM1, CALM3, CALR, CAMK2D, CAMKK2, CAND1, CANX, CAP1, CAPN15, CAPZA1, CARD18, CARHSP1, CARMIL2, CASK, CASP1, CASP2, CASQ2, CASR, CAV1, CAV3, CBFB, CBLC, CBR4, CBX1, CBY1, CC2D2A, CCBE1, CCDC117, CCDC187, CCDC40, CCDC91, CCL16, CCL18, CCL2, CCL20, CCL21, CCL25, CCL28, CCL3, CCL5, CCN1, CCN2, CCN3, CCNA2, CCND1, CCNE2, CCNI, CCNK, CCNYL1, CCR1, CCR10, CCR2, CCR4, CCR5, CCR6, CCS, CCT5, CCT6B, CCT7, CD14, CD160, CD200R1, CD2BP2, CD34, CD36, CD3E, CD3G, CD40, CD44, CD47, CD55, CD63, CD74, CD83, CDC14A, CDC26, CDC27, CDC37L1, CDC40, CDC42, CDC42EP5, CDC73, CDCA5, CDH12, CDH16, CDH23, CDIP1, CDK1, CDK2, CDK6, CDKL5, CEBPG, CELF3, CENPB, CENPE, CENPF, CEP63, CETN2, CFAP157, CFAP221, CFAP418, CFL2, CHD1L, CHD2, CHEK1, CHGB, CHL1, CHMP1A, CHMP2A, CHMP4A, CHMP4B, CHMP5, CHRFAM7A, CHRM4, CHRM5, CHRNA1, CHRNA3, CHRNA5, CHRNB2, CHRNB4, CHST11, CHTF18, CHUK, CIC, CISH, CITED1, CKAP2, CKAP5, CKB, CLC, CLCN7, CLCNKA, CLDN1, CLDN10, CLDN18, CLDN22, CLDN4, CLDN7, CLEC7A, CLN3, CLOCK, CLPS, CLTC, CMAS, CNGA1, CNGB1, CNKSR2, CNMD, CNN3, CNOT12, CNOT9, CNP, CNR1, CNR2, CNTFR, CNTN1, COA7, COG7, COL11A1, COL14A1, COL16A1, COL18A1, COL1A1, COL3A1, COL4A1, COL4A3, COL5A2, COMT, COPG2, COPS7A, COPS8, COQ2, CORO1A, CORO1C, COX10, COX6B1, COX7A2L, COX8A, COXFA4, CP, CPEB2, CPEB3, CPT1A, CR1L, CRACR2A, CRADD, CRAT, CREB1, CREB3, CRH, CRHR1, CRTAM, CRY2, CRYAB, CRYBB2, CSF1, CSF1R, CSH1, CSNK1D, CSNK1E, CSNK2A1, CSNK2B, CST9, CSTF2T, CSTL1, CTBP1, CTNNA3, CTNNB1, CTNNBIP1, CTR9, CTSB, CTSC, CTSE, CTSG, CTSH, CTSZ, CUL4B, CX3CL1, CX3CR1, CXCL16, CXCL2, CXCL8, CXCR3, CXCR6, CYB561, CYB561D2, CYB5A, CYB5B, CYB5R5, CYBA, CYBB, CYCS, CYFIP1, CYFIP2, CYP19A1, CYP1A1, CYP1B1, CYP26A1, CYP39A1, CYP3A4, CYP4A22, CYP4F8, CYP7A1, DAAM1, DAB2IP, DACH2, DAG1, DARS2, DAZ2, DBF4, DBH, DBI, DBNL, DCAF4L1, DCN, DCP2, DCTN1, DCTN3, DDB1, DDIT3, DDR1, DDX1, DDX11, DDX21, DDX23, DDX60L, DEAF1, DEDD2, DEFB103B, DEFB105B, DEFB107B, DEK, DENND1B, DERL3, DESI1, DGCR8, DGKG, DGKH, DHFR, DHFR2, DHRS3, DHX8, DHX9, DICER1, DIS3L2, DISC1, DKC1, DKK1, DLG1, DLL1, DLST, DMAP1, DMD, DMRTA2, DNAI1, DNAJA1, DNAJA3, DNAJA4, DNAJB2, DNAJC13, DNAJC15, DNASE1, DNM1, DNM2, DOCK3, DPEP1, DPF1, DPF3, DPP10, DPYD, DRAP1, DRC4, DRD1, DRD2, DRD3, DRG2, DSC2, DSCAM, DSP, DUSP19, DUSP29, DUSP3, DUSP5, DUSP6, DUSP7, DVL1, DYRK3, DZIP1, E2F3, E2F4, ECHDC3, EDN1, EDN2, EDN3, EDNRB, EEF1A1, EEF1AKMT2, EEF2K, EFCAB9, EFEMP2, EFHC1, EFHC2, EFNB2, EGF, EGFLAM, EGLN2, EGLN3, EHD1, EIF2A, EIF2AK4, EIF2B1, EIF2S3, EIF2S3B, EIF3E, EIF4A2, EIF4EBP2, EIF4G3, EIF4H, EIF5A2, EIF6, ELAPOR2, ELF3, ELL, ELMO2, ELOB, EMB, EMD, EME1, EMP2, ENG, ENO1, ENPP1, EP300, EPAS1, EPC1, EPCAM, EPHA2, EPHA7, EPHB1, EPHB3, EPHB4, EPM2AIP1, EPS8, EPX, ERBB2, ERBB3, ERBIN, ERCC1, ERCC4, EREG, ERMN, ERN1, ERRFI1, ETFBKMT, ETS1, EXOC3, EXOC4, EXOSC4, EXOSC7, EXOSC9, EXT2, EXTL3, EZH2, F12, F2R, F2RL1, FABP3, FABP5, FADS3, FAM20C, FAM3A, FAM9C, FANCD2, FANCM, FAP, FASN, FAT3, FBL, FBLIM1, FBP1, FBXL12, FBXL15, FBXO28, FBXW10, FCAR, FCHO1, FCN2, FCRL6, FDXR, FER, FERMT1, FES, FETUB, FFAR2, FGA, FGB, FGF10, FGF12, FGF13, FGF2, FGF23, FGF7, FGFBP3, FGFR2, FKBP1A, FKBP1B, FKBP4, FKRP, FLCN, FLOT2, FMNL2, FMO5, FMOD, FNDC3A, FNTA, FOLR2, FOXA1, FOXC1, FOXC2, FOXD1, FOXE1, FOXJ1, FOXK1, FOXK2, FOXO1, FREM3, FSCN3, FSIP2, FSTL4, FTL, FTMT, FTO, FUT3, FUT8, FXYD2, FZD10, FZD5, FZD6, FZD9, G6PD, GABARAPL2, GABRA5, GADD45A, GAL, GAL3ST3, GAL3ST4, GALK1, GALNTL6, GALR2, GAMT, GAR1, GAS2, GAS6, GATA1, GATA2, GATA3, GATA6, GATAD2B, GBA1, GBP5, GCNT4, GDF10, GDF3, GDI1, GFPT1, GGTLC2, GHRH, GHRHR, GHRL, GINS1, GIPR, GJA1, GJA5, GLI2, GLMN, GLP1R, GLRB, GLS, GLYATL2, GLYR1, GMPS, GNA11, GNAQ, GNAS, GNAT3, GNB5, GNG4, GNG7, GNGT1, GNMT, GNS, GOLGA6D, GOLGA8B, GOLGA8G, GOT1, GP1BA, GP5, GPAA1, GPAM, GPAT2, GPAT4, GPD1, GPER1, GPHRA, GPI, GPLD1, GPR15LG, GPR161, GPR171, GPR18, GPR35, GPRASP1, GPRASP3, GPS1, GPSM2, GPT, GPX1, GRAMD1A, GRAP, GRB2, GREB1L, GREM1, GRID1, GRIK3, GRIN1, GRIN2A, GRIN2C, GRIN2D, GRIN3A, GRN, GRP, GRPR, GRXCR1, GRXCR2, GSK3B, GSN, GSR, GSTA2, GSTO1, GSTP1, GTF2B, GTF2F2, GTF2H4, GTF3C1, GTSE1, GUCY2F, H1-2, H1-8, H2AC19, H2AC20, H2AC25, H2AC4, H2AJ, H2AX, H2AZ2, H2BC1, H2BC11, H2BC12, H2BC15, H2BC21, H2BC4, H2BC6, H2BC7, H2BC9, H3-3A, H3-3B, H3C1, H3C12, H3C14, H3C15, H3C3, H3C8, H4C12, H4C13, H4C2, H4C4, H4C5, H4C9, HAAO, HABP2, HACE1, HACL1, HAP1, HAVCR2, HBEGF, HBM, HCLS1, HCN1, HCN2, HCRT, HDAC1, HDAC8, HECW2, HELQ, HERPUD1, HES5, HEXB, HEY2, HFE, HFM1, HGF, HIF1A, HIP1, HLA-B, HLA-DRA, HLA-DRB3, HLA-G, HMGA1, HMGA2, HMGCS1, HMOX1, HNF1B, HNRNPH1, HNRNPU, HOXA7, HOXB1, HOXB13, HOXB5, HOXD13, HPCA, HPSE, HRAS, HRG, HRH1, HS6ST1, HSBP1, HSD11B1, HSD17B10, HSD17B4, HSP90AA1, HSP90AB1, HSP90B1, HSPA14, HSPA1A, HSPA1B, HSPA2, HSPA8, HSPD1, HTR1B, HTR3B, HTT, HVCN1, ICAM1, IDH3B, IDH3G, IDUA, IFI16, IFIH1, IFIT1, IFNA17, IFNA4, IFNA8, IFNB1, IFT172, IFT25, IFT52, IFTAP, IGF1, IGF2, IGFBP2, IGSF10, IHH, IHO1, IKBKB, IL10, IL11RA, IL12B, IL13, IL17F, IL17RD, IL1RN, IL2, IL23A, IL24, IL26, IL27RA, IL2RA, IL34, IL36A, IL37, IL38, IL4, IL4I1, IL4R, IL5, IL6, IL7, ILF3, IMP4, IMPA2, INAVA, INHBB, INHBC, INPP5J, INSC, INSIG1, INSR, INTS1, INTU, IPO4, IPO7, IQGAP1, IQSEC1, IQSEC2, IRAG2, IRAK1, IRAK3, IREB2, IRF3, IRF4, IRF6, IRS1, IRS2, ISCU, ISL1, ITGA1, ITGA2, ITGA3, ITGA8, ITGAL, ITGAX, ITGB1, ITGB1BP1, ITGB2, ITGB3, ITGB6, ITPKA, ITPKB, IZUMO1R, JADE3, JAG1, JAK1, JAK2, JAML, JARID2, JMJD7-PLA2G4B, JPH4, JUND, KANK4, KANSL1, KAT2A, KAT2B, KAT5, KAT6B, KAT7, KBTBD13, KCNA3, KCNE4, KCNH1, KCNH8, KCNIP2, KCNJ10, KCNJ2, KCNJ3, KCNJ9, KCNK2, KCNK4, KCNMB3, KCNMB4, KCNN2, KCNN4, KCNQ1, KCNU1, KCTD8, KDM2A, KDM3A, KDM4A, KDM5B, KDM6B, KEAP1, KHDC3L, KHDRBS1, KIF13A, KIF21B, KIF2B, KIF5C, KIR3DL1, KIRREL3, KIT, KLC1, KLF4, KLHL12, KLHL20, KLHL22, KLHL25, KLK14, KLK3, KLRK1, KMO, KNL1, KPNB1, KRIT1, KRT17, KRT20, KRT71, KRT9, KRTAP11-1, KRTAP19-7, KRTAP2-3, KSR1, LACRT, LAMA2, LAMB3, LAMC3, LAPTM5, LBP, LCA5, LCAT, LCLAT1, LCMT1, LCN2, LCP2, LCT, LDB3, LDLR, LDLRAD3, LDLRAP1, LEP, LGALS9, LGALS9C, LHCGR, LHFPL2, LIG3, LIG4, LILRB1, LILRB4, LIME1, LIMK1, LIN52, LIN54, LIPC, LMCD1, LMX1A, LNPEP, LPIN1, LPL, LRFN3, LRP4, LRPAP1, LRRC14, LRRC38, LRRK2, LSM14A, LSM5, LTA4H, LTBR, LUC7L, LUZP4, LYAR, LYVE1, LYZL6, LZTS2, MACF1, MACROH2A1, MAD2L1, MAD2L2, MAEA, MAEL, MAFA, MAFB, MAFG, MAG, MAGED1, MAGED2, MAGIX, MAN1A1, MAN2A1, MAP1B, MAP2, MAP2K1, MAP2K4, MAP2K6, MAP3K5, MAP3K7, MAP3K8, MAPK1, MAPK11, MAPK14, MAPK3, MAPK4, MAPK7, MAPK9, MAPKAPK2, MAPRE2, MARCHF1, MARCHF3, MARCHF7, MARVELD3, MASTL, MATR3, MAX, MBD2, MBTD1, MC2R, MCC, MCCC1, MCFD2, MCM7, MCRS1, MCU, MDK, MDM2, ME1, MEAK7, MED15, MED24, MED30, MEF2A, MEGF10, MEGF8, MEIOSIN, METTL1, MEX3D, MFN2, MFSD12, MGAT1, MICOS10, MID1, MIF, MIXL1, MKKS, MLC1, MLLT11, MLLT6, MLXIPL, MMACHC, MMP10, MMP12, MMP27, MMP8, MMRN2, MMS22L, MOV10L1, MPHOSPH10, MPHOSPH6, MPHOSPH8, MPP7, MPV17, MRNIP, MRPL10, MRPL11, MRPL35, MRPL50, MRPL52, MRPS23, MRPS28, MRPS30, MSI1, MSL3, MSN, MSRB2, MST1, MSTN, MSX1, MSX2, MT-CO2, MT3, MTBP, MTCL2, MTHFD1, MTMR2, MUC7, MUSTN1, MYBBP1A, MYBL1, MYC, MYD88, MYH2, MYL11, MYL9, MYO1E, MYO3B, MYO7A, MYO7B, MYO9B, MYOC, MYOCD, MYOD1, MZT1, NAPB, NAT9, NBAS, NCALD, NCAPH2, NCF2, NCK1, NCKAP1, NCKAP1L, NCOA3, NDEL1, NDN, NDRG1, NDUFA1, NDUFA10, NDUFB5, NDUFB8, NDUFS5, NDUFS8, NDUFV1, NDUFV2, NECAB1, NEK1, NEK2, NENF, NEU1, NEU4, NEUROD1, NEXMIF, NF1, NFATC1, NFE2L2, NFIL3, NFKB2, NFKBIA, NGDN, NIBAN1, NID1, NIFK, NIPBL, NIPSNAP2, NKAIN1, NKD1, NKX2-5, NKX3-1, NLGN1, NLRP1, NLRP6, NMBR, NME5, NMT1, NMU, NMUR2, NOCT, NOD2, NODAL, NOG, NOP14, NOS1, NOS2, NOS3, NOTCH1, NOTCH4, NOX1, NOX5, NPAP1, NPAS2, NPC1, NPLOC4, NPPA, NPY, NPY5R, NR0B1, NR1D1, NR1H2, NR4A3, NRAS, NRG1, NRGN, NRIP1, NRP1, NRP2, NRSN1, NSF, NSFL1C, NSG2, NSUN2, NTF3, NUDT16, NUDT6, NUDT8, NUF2, NUMB, NUP155, NUP188, NUP35, NUP43, NUP62, NUP88, NUP98, NXF1, NXT1, OAS1, OAZ2, OBSL1, OGG1, OLFM4, ONECUT1, OPN3, OPRPN, OR10H4, OR13C4, OR13C8, OR1L8, OR1Q1, OR2A4, OR2AT4, OR52I2, OR5B2, OR6K6, ORAI1, ORC3, ORC4, OSBPL10, OSBPL7, OSR2, OTC, OTOL1, OTUB1, OTUD3, OTUD4, OXA1L, P2RX4, P2RY11, P2RY6, P3H2, P4HB, PACC1, PACSIN1, PAF1, PAGR1, PAICS, PAIP1, PAK1, PALB2, PALLD, PAM, PAN3, PANK1, PARD6A, PARK7, PARP4, PARVA, PAX2, PAXIP1, PC, PCBD1, PCCA, PCGF1, PCID2, PCK2, PCNA, PCSK5, PDCD10, PDCD2, PDE10A, PDE2A, PDE5A, PDE6B, PDE8A, PDGFB, PDGFRA, PDIA3, PDIK1L, PDLIM1, PDLIM4, PDPK1, PDXK, PDYN, PDZD11, PDZK1, PEA15, PEAK3, PENK, PER1, PER2, PERP, PEX13, PEX2, PEX6, PFN3, PGAM2, PGF, PGK2, PGM1, PGM2, PHACTR2, PHACTR4, PHAX, PHB1, PHB2, PHF23, PHLDA3, PICALM, PID1, PIF1, PIGG, PIGP, PIH1D1, PIK3C2A, PIK3C3, PIK3CA, PIK3CB, PIK3CD, PIK3CG, PIK3R1, PIK3R2, PIK3R4, PIKFYVE, PINK1, PINX1, PIP5KL1, PITX2, PIWIL3, PKD2, PKN1, PKP3, PLA1A, PLA2G10, PLA2G1B, PLA2G2D, PLA2G4A, PLA2G4C, PLA2G4E, PLA2G5, PLAG1, PLB1, PLCB1, PLCB2, PLCB4, PLCE1, PLCG2, PLD1, PLEC, PLEK, PLEKHA1, PLEKHF2, PLIN2, PLIN5, PLK2, PLK3, PLK4, PLK5, PLOD3, PLPP6, PLSCR3, PLXNA4, PLXNB1, PML, PMP22, PNLIP, PNPLA8, POC1B, POFUT1, POLDIP2, POLDIP3, POLE3, POLR1C, POLR2D, POLR2H, POLR2L, POP5, POT1, POU2F3, POU3F4, POU4F1, POU5F1, PPARA, PPARD, PPARG, PPARGC1A, PPARGC1B, PPBP, PPEF2, PPIA, PPIL2, PPP1CA, PPP1CC, PPP1R12A, PPP1R15B, PPP1R16B, PPP1R3B, PPP2R1A, PPP2R1B, PPP3CA, PPP3R1, PPP6C, PPY, PRAM1, PRDM4, PRDX2, PRKAA1, PRKAA2, PRKAB1, PRKACA, PRKACB, PRKAG1, PRKAR1B, PRKAR2B, PRKCB, PRKCZ, PRKD1, PRKG1, PRKN, PRNP, PROX1, PRPF3, PRPF6, PRR5L, PRSS23, PRSS57, PRXL2C, PSENEN, PSG1, PSMA1, PSMA2, PSMB10, PSMB11, PSMB3, PSMB7, PSMC2, PSMC6, PSMD1, PSMD10, PSMD12, PSMD13, PSMD14, PSMD2, PSMD9, PSME1, PSMG2, PTCD2, PTCH1, PTEN, PTGES, PTGS2, PTH, PTK2, PTK2B, PTN, PTPN12, PTPN20, PTPN22, PTPN23, PTPN3, PTPRD, PTPRO, PTPRS, PTX3, PXN, PYCARD, PYDC5, PYHIN1, QKI, QRSL1, QSOX2, QTRT2, RAB10, RAB11FIP2, RAB11FIP4, RAB1A, RAB20, RAB21, RAB27A, RAB32, RAB35, RAB38, RAB39B, RAB3D, RAB3GAP1, RAB40B, RAB7A, RAB7B, RAB8A, RAB8B, RABGEF1, RABL2A, RAC2, RAC3, RACK1, RAD18, RAD21, RAD51, RAD51B, RAF1, RAG1, RALBP1, RAN, RANBP3L, RAP1B, RAPGEF1, RAPGEF3, RB1, RBL1, RBM17, RBP4, RBSN, RC3H2, RCAN1, RCOR1, RDH10, REEP4, REG3A, REL, RELA, RELN, REN, REST, RETREG3, REXO5, RFC4, RFFL, RFLNB, RFWD3, RGCC, RGMA, RGN, RGPD2, RGS13, RGS7BP, RHOA, RIOX1, RIPK2, RIPK4, RIPPLY1, RNASE3, RNF139, RNF157, RNF167, RNF180, RNF186, RNF38, RNF4, RNF44, RNF6, RNF8, ROBO2, ROBO4, ROCK2, ROM1, RORA, ROS1, RPGRIP1L, RPL10L, RPL13, RPL14, RPL15, RPL19, RPL24, RPL31, RPL35, RPL39L, RPL5, RPLP0, RPLP1, RPS10, RPS15, RPS19, RPS27, RPS27A, RPS29, RPS6, RPS6KA2, RPS6KA3, RPS6KA6, RPS9, RPTOR, RRAGA, RSPO1, RTEL1, RTN4, RUNX1, RUNX2, RUVBL1, RYK, RYR1, S100A14, S100A6, S100A8, SAA1, SACK1D, SAG, SALL4, SAMD11, SAMHD1, SAP30, SARDH, SART1, SASH1, SAV1, SCAI, SCAP, SCARA5, SCARF1, SCIN, SCN1B, SCN2B, SCN3A, SCN3B, SCN5A, SCO1, SCPEP1, SCRIB, SCT, SCTR, SCUBE1, SDC1, SDC4, SDCBP, SDHA, SEC23A, SEH1L, SELENON, SEM1, SEMA3B, SEMA3C, SEMA3D, SEMA4B, SEMA4F, SERINC5, SERPINB1, SERPINB13, SERPINB4, SERPINB9, SERPINE1, SERPINE2, SERPINF1, SERPINF2, SESN1, SESN3, SETBP1, SETD1A, SETD7, SETSIP, SETX, SFN, SFPQ, SFRP1, SFRP2, SFRP5, SGF29, SH2B2, SH2D1A, SH3GLB1, SH3PXD2B, SH3RF2, SHARPIN, SHBG, SHH, SHISA6, SHLD3, SHMT2, SIDT2, SIGIRR, SIGLEC11, SIN3A, SIN3B, SIRT1, SIRT4, SIX1, SIX3, SKI, SKIC8, SKP1, SLAMF1, SLC11A2, SLC12A1, SLC12A5, SLC13A5, SLC17A5, SLC19A1, SLC1A1, SLC1A3, SLC1A7, SLC22A1, SLC22A7, SLC24A2, SLC25A11, SLC25A19, SLC25A30, SLC25A31, SLC25A38, SLC26A11, SLC26A2, SLC26A3, SLC26A5, SLC26A9, SLC27A2, SLC27A6, SLC28A2, SLC29A2, SLC2A2, SLC2A4, SLC30A3, SLC30A5, SLC33A2, SLC35A1, SLC35E1, SLC36A4, SLC37A1, SLC38A1, SLC38A9, SLC39A4, SLC3A1, SLC40A1, SLC41A1, SLC45A2, SLC4A1, SLC4A8, SLC51A, SLC6A7, SLC7A1, SLC8A1, SLC9A1, SLC9C2, SLCO3A1, SLITRK1, SLMAP, SLN, SLU7, SLX1A, SLX4, SMAD1, SMAD3, SMAD4, SMAD6, SMAD7, SMARCAD1, SMARCD1, SMC5, SMCR8, SMOC1, SMPD2, SMTNL1, SMYD1, SNAI1, SNAPIN, SNCA, SNIP1, SNRPD3, SNRPG, SNW1, SNX5, SNX6, SOCS5, SOD2, SORL1, SORT1, SOX1, SOX10, SOX11, SOX4, SP100, SP3, SP5, SPAST, SPATA17, SPC25, SPDYE1, SPEF2, SPHK2, SPIC, SPIDR, SPINK5, SPINK7, SPINT1, SPINT3, SPRR2F, SPRY4, SPTLC2, SRC, SRCIN1, SRD5A1, SRF, SRSF6, SSTR1, SSTR4, ST3GAL3, ST6GALNAC1, STAC, STAG1, STAP1, STARD13, STARD8, STAT1, STAT3, STBD1, STK32A, STK38, STOM, STPG1, STRA6, STX19, STX1A, STX3, STX4, STX5, STXBP6, SUFU, SULF2, SULT1C3, SUPT16H, SUPT3H, SUZ12, SV2A, SWAP70, SYCE1, SYCP1, SYNCRIP, SYNPO2, SYT1, SYT5, SYT8, TACR1, TACR3, TACSTD2, TADA3, TAF7, TAP2, TARBP1, TARBP2, TBC1D17, TBC1D24, TBC1D25, TBC1D8B, TBL1XR1, TBX20, TBX3, TBXA2R, TCF4, TCF7L2, TCFL5, TDP1, TDRD9, TEAD2, TENM2, TENT4A, TESK2, TET1, TF, TFCP2L1, TFE3, TGFA, TGFB1, TGFB2, TGFBR2, TGOLN2, THBS1, THOC1, THRA, THTPA, TIAM1, TIAM2, TICAM1, TIMELESS, TIMM22, TIPE3, TIRAP, TJP3, TK1, TLCD3B, TLR9, TMED10, TMED7, TMEM131L, TMEM161A, TMEM38A, TMEM39A, TMEM98, TMOD1, TMOD4, TMPRSS6, TNF, TNFAIP1, TNFAIP3, TNFRSF21, TNFSF13, TNFSF9, TNNC1, TNRC6A, TNS1, TOGARAM1, TOMM7, TOMM70, TOP2B, TOPBP1, TOX, TOX2, TOX3, TP53, TP53BP1, TP73, TPPP, TPPP2, TRADD, TRAF2, TRAF3, TRAF5, TREM2, TREX1, TRH, TRHDE, TRIAP1, TRIM32, TRIM36, TRIM38, TRIM56, TRIM8, TRIOBP, TRIP11, TRMT10B, TRMT112, TRMT61A, TRPM4, TRPM5, TRRAP, TSC1, TSKU, TSPAN15, TSPY8, TSR3, TTBK2, TTC39C, TTC8, TTR, TUBA1C, TUBA3E, TUBB4A, TUBB6, TUSC2, TWF1, TXNIP, TYMS, TYROBP, TYRP1, TYSND1, TYW5, U2AF2, UACA, UBA2, UBA52, UBASH3B, UBE2C, UBE2N, UBQLN4, UBR2, UBR5, UBTF, UBXN2B, UCHL1, UCHL5, UGT1A1, UGT2B15, UGT2B7, UHMK1, ULBP1, ULK3, UMPS, UPF1, UQCC3, UQCRHL, UQCRQ, UROD, USH1G, USP17L2, USP17L3, USP22, USP45, USP50, USP7, VAMP3, VAMP4, VAMP8, VANGL2, VAV2, VAV3, VAX2, VCAM1, VCL, VCPKMT, VDAC1, VEGFA, VEGFD, VGLL4, VILL, VNN1, VPS26B, VPS35, VPS45, VPS4B, VTN, WASF1, WASHC4, WASL, WDFY3, WDR33, WDR62, WFDC10B, WFDC5, WIPF1, WIPI2, WNK1, WNK4, WNT10B, WNT2, WNT2B, WNT3, WNT4, WNT5A, WNT7A, WNT7B, WNT8B, WWTR1, XCL1, XIAP, XKR9, XPA, XPC, XPO1, XPR1, YIF1A, YJEFN3, YME1L1, YOD1, YWHAB, YWHAE, YWHAH, YWHAQ, ZCCHC13, ZDHHC11, ZDHHC13, ZDHHC17, ZDHHC24, ZFAND1, ZFP36, ZFYVE27, ZMIZ1, ZMIZ2, ZMYND11, ZNF207, ZNF234, ZNF304, ZNF326, ZNF692, ZSWIM2, ZW10
